Paper: PMC12297793
Source: Rummagene, which extracts columns of genes from supplementary tables. Genes are given as human symbols even where the study used another organism, and not in the table's order.

Column: 12575_2025_288_MOESM2_ESM.docx-0-Gene_name
Genes (8): GAPDH HK2 LDHA PFKP PKM SLC2A1 SLC2A4 ZEB1
